Paper: PMC5904267
Source: Rummagene, which extracts columns of genes from supplementary tables. Genes are given as human symbols even where the study used another organism, and not in the table's order.

Column: fphys-09-00374.nxml--Unnamed_0
Caption: were performed in a Rotor Gene 3000 (Cobert's, Sydney, Australia). The amplification mixes contained **1**  List of oligonucleotide primersCOL1A1COL3A1TGF-β1CTGFMMP-2MMP-9TIMP-1TIMP-2GAPDH
Genes (7): CCN2, GAPDH, COL3A1, COL1A1, MMP9, MMP2, TIMP1
